Paper: PMC6194997
Gene lists read by software from the paper's tables and supplementary files (Rummagene). Names were converted to human gene symbols, whatever the organism studied; row order is not kept.

Column: fcell-06-00137.nxml--Kinase
Caption: Table **1**  Beclin 1 (BECN1) phosphorylation sites, their domain localization, effect on autophagy and the kinases involvedULK1PGK1DAPK3MAPKAPK2/3CAMKIIAMPKSTK4DAPK1DAPK2ROCK1FAKAKT1EGFRBCR-ABLCSNK1G2
Genes (12): PTK2, ULK1, CSNK1G2, PGK1, ROCK1, DAPK2, ABL1, EGFR, DAPK1, STK4, DAPK3, AKT1
